Paper: PMC12771426
Gene lists read by software from the paper's tables and supplementary files (Rummagene). Names were converted to human gene symbols, whatever the organism studied; row order is not kept.

Column: ao5c07623_si_001.pdf-7-PhTP
Genes (8): C12orf57, C2, C3, C4A, C5, C6, C7, C9

Column: ao5c07623_si_001.pdf-10-PTP
Genes (10): C2, C3, C4A, C5, C6, C7, C9, NR4A1, PLAC8, SUPT20H
